Gene lists read by software from the paper's tables and supplementary files (Rummagene). Names were converted to human gene symbols, whatever the organism studied; row order is not kept.

Genes (1311): ITIH5 RPL23A LRRC15 CCT3 TIMM8A COX17 RPL7 POLR3K RPS3A BRK1 ALDH3B1 PEX11B UBA52 CIDEC NDUFAF3 RPL24 ADIPOQ VIM SPCS1 WSB1 SNRPN DES TMED10 SMIM3 HSP90AA1 HOXD8 THAP5 GNS UQCR10 CALCOCO2 HSP90B1 CDK2AP2 TRIB1 SF3B5 SCO2 KIAA0040 MCFD2 SDCBP GSTM2 YIPF1 LEPROT CYB561D2 TMED5 TWIST2 RAB43 CNNM4 RPS27A TOB1 RBMXL3 SFRP5 NUB1 PLIN4 HEXA KANK3 TBCB C1QC VMA12 CD74 ARPC5 BTF3L4 NCF2 DNAJA1 F10 GPC1 FMO3 CADM3 PLS3 TPM3 H2AZ1 BRI3BP ACOT8 MRPS14 SNX17 PLEK CLDN5 COX14 NABP2 SPR CHCHD10 CD14 POLR2L LDHB NIT1 ARPC1B S100A13 HBE1 SNAPC5 RNF26 RPS24 RPS19BP1 COPS7B TRUB2 C18orf32 ARGLU1 PRELP ZNF513 RBM10 HMGN4 CTSG TCP1 FLII TCN2 ADIPOR1 CEBPA LMAN2 MED9 GEM HBA1 SGK1 DCXR RABIF RPL30 TSC22D1 EIF5 ARPC4 LGALS3 PTRH2 MAFK APP PTP4A1 ISCA2 CREB3L4 ACTN1 DAPK2 EMC6 TLN1 SPRY3 RPL23 ARL4C MYL12A RPL34 TFPI2 RPL8 EEF1D PYGL DDX6 LAPTM4A CTSZ MRPL41 RNH1 CYB5A PI16 SVBP PLIN1 LMNB1 ATP5PD EEF2 DNAJB9 TRAPPC3 FABP9 PLK3 GUSB RPL37A RPL21 SHISA5 MPST PSME3 ITGB1 RPS27 HAS2 OGG1 RPS10 PLA2G12A ARL11 NACA ANXA11 CKS1B YWHAE FAAH CTSA PRKAR1A CAPNS2 ADSS1 RPL29 JUND CSDE1 HEXIM1 EMC3 HS6ST1 NR1H3 LAMC1 HINT1 FEM1A GFOD1 HSPA8 MRPS7 COXFA4 NR4A1 CEBPB MCRS1 RPL7A TPT1 CCNG2 COL1A2 AMPD2 RPS11 BHLHE40 CALM1 MAT1A ZFP36L1 TMEM14C DCTN6 PARS2 SBK1 UQCRFS1 CACTIN UBE2N SOX7 MBP P3H1 NFKBIA TUBB1 DDOST B4GALT1 MOB1B CMKLR2 NKIRAS2 ANXA4 KCTD10 GPD1L IGFBP2 CYGB HADHB CD3D FOXRED1 MYL9 PLEKHF2 GAA ANXA6 IFI27L2 PMP22 CAV2 HNRNPAB HSPA2 LRPAP1 ST6GALNAC4 COX19 MAPK4 LY86 EPAS1 ID1 METTL27 SH3GLB2 DUSP7 NOP56 PFDN2 CCT5 PIM1 ACTRT2 RPL36 RFLNB FABP3 IER3IP1 ASAH1 LFNG SLC35H1 CAV1 NGB PTMS PPP1CA TMX2 DRG2 DSTN SLC25A25 COL8A1 STAT6 RHOB MGST3 FBXL14 SNAPIN GATD3 S100A16 SERF2 FBLN2 PPFIBP1 PDCD7 AKR7A2 OGN CDS2 SCARF1 NR4A2 CD36 SLC25A37 HYPK ATP5MK PABPC1 THBD DYNLL2 GLOD4 GAS1 MDH1 RPL13 SURF4 HIC1 SERPINB6 MID1IP1 RCN2 ACKR3 POLE3 MRPS24 PIGS NUDT16L1 NDUFC2 NR4A3 ZHX2 HARS1 VPS26A CLK1 RACK1 COL4A1 LINGO1 IL10RB PRELID3B CD9 NDUFB4 RPL18A CTSC NCOA4 ANXA5 PIGC RGS2 UBB MFAP5 POLR2E PNRC1 CD164 RPS25 DDX23 RPLP2 CCN1 IER5 ORMDL3 H2AJ GOLGA7 SPIN1 GABARAPL1 CRLF3 PIGT STMN1 NSA2 RPS28 MARVELD1 TSPAN3 ZFAND2A ENO1 RPS6 CYCS GNG7 HEBP1 SCRN1 MGST1 TMEM263 TUBB4B CERCAM SMO MGAT3 SNRPE EIF3J UBXN6 CNOT12 TAF13 C1QTNF1 PRSS35 NAA50 NRAS EMP1 SLC38A2 GADD45G ANXA7 EIF3I PLEKHB2 TMEM50B TIMM13 SURF2 EVA1B CTSB FSCN1 SSTR2 SERINC1 RPL38 GSN RPL3 VPS29 WBP1 RAB3B CSF1 CEBPD BSG PSMD7 FBXO45 MT4 CKB AIP AOC3 BTF3 PPDPF CHCHD2 EIF1 SCD TMSB4X ATP6V0C FTH1 TUBB2B C1orf198 MRPL17 S100A10 CCNG1 TMEM222 ACBD7 CAMK1 ARF1 HEY2 HSPE1 HSD17B10 MRPS21 SF3B6 CERS2 GLMP PGAM1 CCNL2 RCAN1 MRC2 ARPP19 UTP3 CS S100A6 PLIN2 NUDT6 SCCPDH CCT8 PLVAP CYREN DYNLL1 RARRES2 SOX18 TMEM141 OLFML2A SLC35E3 FDPS EDEM1 MRPL2 SNRPD3 BZW1 HES4 NDUFA13 MANF EEPD1 IER5L EIF2S3 MYO1C IL4R AEBP1 ANXA1 FZD9 AMOTL1 HNRNPDL MIF4GD CHST2 NDUFB10 RNASET2 EIF3D UQCRQ MDH2 BBIP1 ILK IGFBP4 APMAP ITM2B RIOK3 THYN1 MAP10 PIM3 ARHGDIB CD82 PRELID1 TMSB15B RBP7 RAB7A SSR3 MEOX2 LRG1 AP5M1 SLC61A1 DAD1 IRAK2 RBM3 FZD4 HNRNPA2B1 CD248 SUMO3 PCMTD2 COTL1 CDC42SE1 MRPL35 NTHL1 SPTBN1 PSAP RCHY1 BYSL FKBP4 PON1 ERH NME2 UQCRHL GNG5 COPA MCL1 LCLAT1 SEC61G YJEFN3 SSRP1 JDP2 POLR3GL MYOC NRSN1 AURKAIP1 ARL6IP5 BIRC2 CHSY1 B4GALT3 CBR3 CLU PHB1 RPS2 SNX33 IL34 COX7A2 PTMA AQP1 NEU2 SRP14 ZFP92 YWHAG HS6ST3 SIDT2 MRPL24 PEBP1 EIF3G CDC26 CSTB TPM2 RPL26L1 TPM4 TMEM37 ICMT PHLDA2 ADRM1 OSBP GFRA3 PDCL CLEC14A LDAF1 TARDBP HIGD2A SOCS3 SRSF3 BLOC1S1 SDF2 CLDND1 IQGAP3 RPL9 NIP7 MEA1 EGR1 SRSF4 TGOLN2 FN1 PHLDA1 EIF3F TPM1 PBDC1 SOD1 DERL1 NUCLEOLIN RPL12 PRNP SDC1 C1S PCDH20 CLEC3B AIMP2 RAC3 SPARC RPS3 SYF2 PPP1R3C TMEM230 BUD31 KLF6 LURAP1 RPS7 RAB8B MMP2 TNFRSF1A GNG12 MRPL34 RAMP3 SLC27A6 APLNR TAGLN GLB1L MED7 RPLP1 PRICKLE2 COPE DYNLRB1 PDIA4 PEX13 ERG28 TOMM5 LAMTOR2 UBE2D3 MARCKSL1 NEFM ZBTB33 SIVA1 PEX10 ISLR NDUFS5 PPP1R3B ITPRIP CIAO2B PCDHAC1 HNRNPA1 ATL1 SERINC2 VAMP2 DPAGT1 NDUFB9 PSMG3 RPLP0 CACYBP HSBP1 LDHA COL6A3 RPS12 JMJD8 AKR1B1 SF3B1 WIPF1 CNN3 GDI1 LRRC59 AHNAK2 ATF4 AP2M1 EMP2 MRPS25 SMCO4 CD24 TMEM258 SRSF5 RASD1 CFL2 COMMD2 GFPT2 TMBIM6 TENT5A RBP5 CALD1 SGTB JAGN1 SRXN1 MIF MASP2 TNFAIP8 ANO6 FAHD2A VCP TMX4 RPL37 HMGB2 PRKAG1 BNIP3L PSMC3 SMIM15 TCF15 RBM8A MYL6 ADAMTS1 PGRMC1 HSPB9 ZFYVE27 TAX1BP3 ACTG1 NDUFA8 PTGDS DEGS1 SLC11A1 ENSA GCGR ALDH6A1 MPC1L CTNNB1 GEMIN4 BTBD6 ARCN1 MAVS EIF2S2 SOD2 CRIP2 ATP1A1 APOLD1 TSPAN6 CDC42EP1 RPL19 NMRK2 VHL RAN SMDT1 DAG1 GNAI3 SFPQ EIF4H ADORA1 PPIB ALAS1 ARPC3 OTUD1 AQP10 CCN2 PSMB4 SS18L2 PSMA1 RGS1 IP6K1 POSTN ST6GALNAC6 SEC13 S1PR1 RARB MOGAT1 P4HB NHP2 SAT1 TINAGL1 IGFBP7 KLHL11 ORMDL2 KLF4 EEF1G SQSTM1 SIGMAR1 HERPUD1 BAG3 OST4 SRSF2 EI24 FMC1 SH3BGRL3 PECAM1 ISCU RPL4 SLC6A13 TMEM127 TOMM6 SLC25A6 TOR1A ANP32E H3-5 ASB8 INPP1 IFRD1 RPS16 SOX4 CRIP1 KIAA2013 XBP1 CIB1 PDZD11 HMOX1 RPS26 PGK2 RSRP1 CAVIN1 ATP5MC1 FAM43A ECHS1 GPRC5C MFGE8 SERP1 NREP PPT1 KLF2 RHOF MARCKS NCBP2AS2 TLNRD1 SGCB NDUFB8 VASH1 PSMD3 MYDGF RPS8 ACOX1 FHL1 MAGOH BTG1 CPXM1 ATP5MG SLC25A5 KARS1 TLCD3A FZD2 MAF PEX11A SKP1 MOGS ATP5MJ FOXG1 MRPS16 PKLR LY6E MRPL28 ALDOB PSMA4 CIDEA FAM174C BIRC5 CCNL1 CHMP1A GHITM CCL5 NDUFAB1 ARL6IP1 SERPINF1 PRPF8 CAMKK2 CITED4 COMT UQCRB NDUFA2 RPS21 NPC2 RPL32 ALDH2 TUBA1A HDGF SERBP1 EDF1 MAPKAPK2 TIMP2 HDLBP RCN1 PALM ITM2A RBSN MYC SNAI2 PGLS KCTD17 TMEM59L IP6K2 CCT6A SMIM12 ARL16 CSF1R P2RY1 RPS20 SMIM7 TAGLN2 CNPPD1 PCDHGC5 DCN MTERF4 AGTRAP FABP4 CANX ANGPTL2 ARSA RPL39L ATOX1 TXNDC17 S100A11 RAP1B DNAJB4 CNBP YBX1 RTN4 EEF1B2 BET1L MRPL55 PNRC2 TMED2 C1QBP RAP2C OLFML3 TPI1 BCAR1 TMEM59 SRSF1 CDK5RAP3 G0S2 ABHD6 ID3 COX7B CYBRD1 KLF10 PRDX1 TMEM115 NIBAN2 MRPS12 RUSC1 TAF10 TCTA SDHC MAFB MRPL16 GMPPA FADD HSP90AB1 PMVK RAB29 TRIAP1 RPL10A STBD1 BCL2L10 RNF146 COX4I1 WDR1 TMEM35B PLPP2 RPL36A H4C15 FHL3 TFEB SFXN3 DDTL LZTS3 PDIA3 CHTOP TALDO1 CCDC86 ABCG2 FAM32A C2orf69 TSPAN13 SDF4 CCNI MMP7 SPP1 LAMP2 RPS23 ESYT1 PGP COX6C RPS15A EFHD1 GLIS2 CTSD RPL27 TPPP3 CD81 MRPL50 PFN2 TRAPPC4 LAMP1 MMD PIGY VAT1 CISD1 GADD45B HYAL2 RMI2 REEP5 EIF4A3 PIH1D2 SLC38A7 MGP PDK1 IMP3 FGL2 IFI30 IDH1 RPS14 FABP5 MCMDC2 RRAD PRDX6 LIPA SET LEPROTL1 NDUFB1 ELOVL1 FAM180A ZKSCAN7 SLC19A1 HOPX CHURC1 MRPL12 ATP5F1B TCIRG1 DUSP5 RPS15 C5orf24 ATP1B1 CYB561A3 COMMD4 ZFP36L2 BSDC1 LAMTOR5 RPL35 RPL22 UBL5 RPS29 NPM1 RPSA2 SEC22B UCK1 C12orf57 HOXB7 ATP6V1G1 PODN RPL17 LRRC4C GOT2 RUMY1 SLC2A14 C1QTNF5 APOA1 ALDH9A1 CAVIN3 B3GNT5 LPL B2M RPL11 LUM GTPBP8 RGS5 ACTA2 CYB5R2 EXOSC6 CNN2 ILF2 ALDH3A2 PHB2 COL1A1 PRSS23 ARHGDIA COX6A1 ADI1 CHPF2 CYBA ST3GAL2 PCNA PAFAH1B2 GJC2 BACE1 NFE2L1 RNF11 VDAC2 CKAP4 LRRC8D SLC29A1 TMEM167B KDELR2 NICN1 CD1B HINT2 PPL COL3A1 C1QB HSPD1 STT3A C11orf58 GNPDA1 UBE2J2 MAP1LC3B GHR ATP5F1C CSRP1 CYSTM1 YIPF3 TMED7 SCAMP3 FUNDC2 NDUFV1 GSTA2 SELENBP1 ATP5IF1 NAGA TMEM120A GOT1 MESD SVIP CAP1 HSPB1 SLC35A3 MRPL54 PSMB3 MCRIP1 TOMM40L LBH CAPN11 RPS17 ATP5PF OGT ATP5F1E PSMC5 FEN1 ANXA2 DDX3X ATP5MC3 ADAMTS15 C22orf39 C11orf96 KIAA1191 GNA14 RPL14 TOR1B TSPAN4 SDHAF2 RAI2 RPL31 BABAM1 SAR1A PSMD9 CNPY2 GLCE ATP5MF C1QTNF4 NOP53 MSRB1 ACSL1 VPS4A PDCL3 TLCD1 THY1 NDUFA1 SEC61A1 MPEG1 RPL35A RPL5 CCDC124 MRPL43 PSMD2 DUSP4 HMGB1 NAAA THUMPD3 TMUB1 NBL1 RPL7L1 TPD52L2 S1PR3 SNX12 WFS1 SAP18 PDGFRB PPIC ERP29 RAB11B DENND10 MAFF RHOC FXYD6 TMEM50A MLF2 SBDS POLD4 RNF20 GPC4 HPS6 PPP1R15B CDC37 TRIM62 SMU1 IDI2 MICOS13 NDUFA7 H1-10 FKBP9 FAM168B DAP GRAPL RPL15 MAPK1IP1L MGAT2 DNAJA4 HNRNPH3 ATP5ME NUP62 CNPY3 NDFIP1 PELO FKBP10 EIF4EBP3 PARP16 CCT4 ATG101 COX11 MAPRE1 FKBP1B EEF1A1 CCDC80 CTSS SIK1 FOS B4GALT2 UQCC6 MRPS34 GOLT1B H2AZ2 ANAPC11 TPP1 TOMM22 JUN SRA1 TM4SF19 TNS1 MYH9 HNRNPU DDA1 MTSS2 HOXA7 BLCAP HK2 CLTB CDC34 LPP ADO CD1C RFXAP SLC25A3 HIF1A SLC48A1 SDHD RPN1 BAG5 RPS13 CXCL12 PDIA6 MSN PSMB1 GNG11 RASSF1 CENPX CST3 PSMA7 NDUFB2 FGFR1OP2 UQCR11 NDUFS8 VPS25 PRDX3 HNRNPA3 C6orf62 OAT ARF6 FKBP7 TMBIM1 COA3 NUDT15 MED22 SSR2 RPA2 ACTR1A YWHAH ZEB2 RPL6 EIF5A2 NSMCE3 TMEM43 KCNE4 THBS1 SPRING1 STAT3 SUN2 TADA3 RBBP4 PRPF19 VTN COL6A1 SDC2 SOD3 CD59 GMPPB MRTO4 ACSF2 ARF4 BCKDK MVB12A HAPLN3 DDIT4 COX7C CLIC4 FAHD1 WBP2NL SRPRA TNIP1 DOHH SEC61B STEEP1 ANGPTL4 UQCC3 GCNT4 ESAM BASP1 C1QA MYCT1 PDP2 THRSP ENPP4 CMTM7 NOPCHAP1 MTLN IRF2BP2 GADD45A TCIM RPL27A CIAO1
Column: mmc2.xlsx-Sheet1-Supplementary_Table_2_Identified_transcripts_from_adipose_tissue_in_the_emu_and_their_TPM_and_RPKM_more_than_10_values

Paper: PMC11609354
